Paper: PMC7049230
Source: Rummagene, which extracts columns of genes from supplementary tables. Genes are given as human symbols even where the study used another organism, and not in the table's order.

Column: CTI2-9-e01101-s005.xlsx-Table_S4-Autoantigens_in_the_Trabecular_meshwork_and_glaucoma_specific_alterations_in_the_natural_autoantibody_repertoire
Caption: no post‐translational modifications (wheat germ expression system). All antigens are listed in Supplementary table **4**  Click here for additional data file
Genes (9): ACTN1 C1QBP HSPD1 IQGAP1 MCTS1 MYO1C PNMA2 PPP2R2B TARS1

Column: CTI2-9-e01101.nxml--ID
Caption: the component coefficients in Supplementary table 2. Component 1 is mainly influenced by EIF5A1, H**4**  Candidate biomarkers with P‐value < 0.05 and log2 fold change of > 2 (log2 differences of the means)HIST1H4ANSUN2XRCC5ACTN1TARSCSPG4RPL6MCM6ISOC2OLA1PPP2R2BHSPD1LRPPRCMYO1CYWHAZIQGAP1C1QBPMCTS1CADEIF5APNMA2
Genes (5): C4B CTSG DR1 JUP MB

Column: CTI2-9-e01101.nxml--Gene
Genes (21): ACTN1 C1QBP CAD CSPG4 EIF5A H4C1 HSPD1 IQGAP1 ISOC2 LRPPRC MCM6 MCTS1 MYO1C NSUN2 OLA1 PNMA2 PPP2R2B RPL6 TARS1 XRCC5 YWHAZ
